Paper: PMC9911803
Gene lists read by software from the paper's tables and supplementary files (Rummagene). Names were converted to human gene symbols, whatever the organism studied; row order is not kept.

Column: fimmu-14-1102778.nxml--Cytokines
Caption: protein 3 (LAG-3), CD39/73, and neuropilin 1 (Nrp1), inducing immune dysfunction (16, 17) ( **Table 1**)  Summary of the cytokines associated with T cells in lung cancerIL-1IL-2IL-9IL-10IL-15IL-17IL-21IL-22IL-26IL-38TNF-αIFN-γTGF-βPGE2
Genes (9): IL1B, IL26, IL38, IL10, IL2, IL15, IL17A, IL22, IL9
